Source: Rummagene, which extracts columns of genes from supplementary tables. Genes are given as human symbols even where the study used another organism, and not in the table's order.

Genes (345): IRX5 ARHGAP27 RAX FOXO6 PEX14 PON3 SH3RF1 WDSUB1 PTPN6 GAPDH PON2 BEND3 PDX1 CDC42BPA MOGS DNALI1 DLST WNT7B TBX2 HES1 CCDC66 FSCN2 PEX5 FOXQ1 ENTPD5 ARRDC1 FOXF2 PGD RDH5 LRIT2 PON1 NNAT WRAP73 COPS7A PHYH MCF2L ASCL1 CDKN2A PDCD2 FLT1 PPARA NCKAP5 MIDEAS SLC4A5 ZNF366 CPLX3 ATP11A HCN1 LONP1 MAPT IRX6 DCTN1 ARHGAP10 SPARCL1 VSX2 SEC24B MTOR COQ6 CYP26A1 USP5 ARHGEF7 DNAL1 MTNR1A GNB3 SLC2A1 DPF3 ABCD4 BLOC1S1 MAP1B MMP2 ACTN1 ACOT2 ACER1 GDF2 GRIK4 RGR SEMA5B RBP3 RORB CERS1 CFAP144 C1S SUGP1 CARTPT RSPO1 ULBP2 AMY2B PDLIM3 KANSL1 NECTIN1 PTPN2 PSEN2 WBP1 SRC XCR1 ACYP1 CLSTN2 COL25A1 PMEL CLEC4C EDNRA ESYT1 HAPLN4 TMEM203 AMY2A FAT1 IGFBP3 INPP5B SCMH1 SAV1 DDC COBL SCAMP2 PROX1 IRF8 RPS20 DYNLRB2 YLPM1 ATXN3 KCNJ2 LRIT1 SNX13 SIX1 POU3F2 MTAP TTK CCBE1 SAFB2 TUBB4B EMC8 NCAN PAH ATP13A3 MCCC1 ZNF385D MRPS30 ADAMTS12 LAMC2 SIX6 CEP104 CELSR1 CYP4V2 ENOX1 PDE6G LAMC1 SLC25A10 COPB2 NIN PDSS2 BBOF1 ZNF678 VSTM2L FBLN1 PTGR2 CIROZ TRIM29 EMG1 PLEKHA5 CCR2 FAM120B SERP1 GDF10 SZT2 LRP11 MAU2 C12orf42 HMX1 CYRIA LPCAT2 IRAK1BP1 CAPS ATP13A1 EXD3 GRP LIN52 IFNA13 AGAP9 LRRC37A NMNAT3 PRMT9 AFF1 CCR5 ADCY5 P3H3 DAPL1 TMT1B ATP11B LACC1 ATE1 CYP11A1 PAX6 MAP3K14 KIF1B GINM1 C1RL RBP1 QKI EXOC6 RBL1 BLCAP LDLRAD4 AKAP13 NEK1 CASZ1 CDKN2B MOS PRDM16 CYP26C1 ALDH6A1 DGUOK TYR SARNP PCID2 PPCDC CAPRIN2 SLC38A10 LCA5 KLHL9 COL11A1 IPO8 TRIP11 DMAC1 HACD2 SPPL2C HHEX CLDN19 PPM1A SNIP1 CBR4 PTPRF SLC6A20 DLL1 TSPAN10 UBL7 RPL36 PHIP GDF11 GRB10 AHR AEBP2 CRHR1 CACNA1B CCR1 KLHL25 UBE4B KLKB1 TARS1 GATAD2A FRMD4A DCAF5 PTPN20 TRIM9 TAPBPL CYP1A1 NMNAT2 ERC2 YJEFN3 SORBS2 IFNE CDHR1 STAMBP CCR3 FOXC1 NOTUM ZC2HC1C RBM25 VRTN LAMP1 PTPN13 CLCN3 CUL4A ACOX3 ELP4 ATP13A4 TEX29 LTBP2 ZNF14 PENK TMEM161B FLT3 PLAG1 FGFR2 GRTP1 LINC02210-CRHR1 PGF LRRC37A2 CSK ARHGEF12 GCGR C14orf39 LZTFL1 AGAP1 LRRC47 CPLX4 RCN1 SIRT7 MYCN TSC22D2 TSPAN11 OPA1 AGBL1 PPP1R9A NRARP PCGF1 WDR72 LATS1 GRM5 ARL16 TP73 RBP2 C1R MTF1 ITGA6 NSF EHMT1 DMAC2L ATN1 PDK1 NPLOC4 ETNPPL ELOVL4 BEND7 LMAN1 L2HGDH CENPW MC2R LYN ACTG1 OCA2 ACOT1 ACTG2 APOF OAF MTHFD2 PLEKHM1 MC5R EDC3 ANKRD10 MEF2C CTSC NRTN KIF11 FYCO1 OPTN KLHL8
Column: iovs-66-12-22_s002.xlsx-ST4_V2G_Summary_Table-ST4_Summary_of_all_variant_to_gene_evidence

Paper: PMC12425146
